Paper: PMC5533920
Source: Rummagene, which extracts columns of genes from supplementary tables. Genes are given as human symbols even where the study used another organism, and not in the table's order.

Column: e00441-17.nxml--FARMS_target
Caption: and IL-27 were related to HIV load and CD4+ T-cell counts. As shown in **Table 2**  Plasma protein levels of IL-17 family members measured in communicome associated with clinical and virological parametersRhoIL-17AIL-17BIL-17CIL-17D (IL-27)IL-17F
Genes (28): ACVR2A, BMP2, BMP3, CCL20, CCL21, CLEC11A, CNTNAP1, COL18A1, CSF1, CST3, CTF1, CXCL16, FGF17, HCRT, ICAM2, IL12A, IL17D, LTA, MMP25, NGFR, NLGN4X, SERPING1, SIGIRR, SLC2A1, THBS4, TIE1, VEGFC, WIF1

Column: e00441-17.nxml--IL-17_member
Genes (5): IL17A, IL17B, IL17C, IL17F, RHOD
